Gene lists read by software from the paper's tables and supplementary files (Rummagene). Names were converted to human gene symbols, whatever the organism studied; row order is not kept.

Genes (98): AMER3, ANTKMT, AP1S2, ARHGEF7, ARSG, BOLL, BRD2, BST2, BTC, BTF3, C12orf42, CASZ1, CCZ1, CDK18, CHAF1B, CLYBL, CPN1, CUTA, EPOP, ESR2, ESRP1, FAM169A, FBXO47, FLYWCH1, FZD9, GALNT11, GALNTL5, GMPS, GORASP1, GRIN2A, HOXA5, IL15, ITGB4, KCNMB3, KLK9, KRR1, LACTB, LIMK2, LRRC43, LURAP1, MACO1, MAML2, MAP2, MFSD6L, MPL, MT1E, MTFR1L, MYCBPAP, NEUROD4, NOLC1, NOP56, PCDHB8, PCDHGA4, PCDHGB4, PFKFB2, PHYH, POT1, PPIAL4A, PPP1R2B, PRLHR, PRSS50, PSPC1, PTGER4, RAB5A, RBFOX3, RTRAF, SELL, SEMA6D, SGMS1, SLC12A2, SLC30A7, SLC35B4, SLITRK2, SP2, SPAG1, SPATA20, STK35, STXBP1, TACC2, TARDBP, TBL1XR1, TCFL5, TEX30, TM4SF1, TMEM233, TOX, TPD52, TRIM68, TUB, TVP23C, UTP25, VGLL2, VPS13C, WNT3A, XCL1, ZDHHC12, ZFP42, ZNF532
Column: 12886_2020_1392_MOESM2_ESM.xlsx-Sheet1-Unnamed_2
Caption: S1, and the top 100 most significant DMGs of GSE102952 are shown in Table **S2**  Additional file 2: Table S2. The top 100 most significantly differentially methylated genes (DMGs) of GSE29801. To identify DMGs, we used the methylation profile from GSE102952 (containing peripheral blood samples of 9 AMD patients and 9 normal controls). After data preprocessing and quality assessment using R software, we identified 4117 hypermethylated genes and 511 hypomethylated genes. The top 100 most significantly DMGs of GSE102952 are shown in Table S2

Genes (176): AARS2, ABCD4, ADAMTS1, ADD3, ADNP, AHI1, AHNAK2, AMER3, ATCAY, ATRN, ATXN3, AZI2, B3GALNT2, BAZ2A, BCKDHB, C2CD5, CADPS, CCDC112, CCK, CCZ1, CDC7, CEMIP2, CEP126, CEP131, CEP72, CHD7, CHRDL1, CKB, CLDND1, CLGN, CNOT2, COL23A1, CTDSP1, DCBLD2, DDAH2, DDR2, DEUP1, DHX9, DKK3, DLX2, DNAJA3, DPH7, DPP3, DYNC2H1, EDRF1, EED, ELOB, ETFRF1, FAM76B, FAM91A1, FANCL, FDXR, FGF9, FLOT2, FOXE1, G3BP2, GATB, GCAT, GCM2, GGA1, GPR37, GRIK1, GRIN2C, GRK4, GSS, H2AC19, H3-3A, HNRNPA3, INTU, KAT6B, KCND3, KIAA0040, KICS2, KIDINS220, KIF7, KLHDC8A, KLHL8, LDHD, LMNTD1, MADD, MAPT, MEF2C, MLF1, MPL, MSANTD4, MTERF1, NEK8, NHLRC3, NIN, NRN1, NTSR1, NUP50, NUP58, OGFOD2, OTUB2, OTULINL, PAM, PAX6, PAXBP1, PCDH9, PDE10A, PDE4D, PDPR, PEX13, PFKFB2, PHF20L1, PHF21B, PIP4P2, PIP5K1A, PITX1, PLEKHM3, PLPP2, PNISR, PPP3CA, PTPDC1, PTPRF, RAB15, RAB24, RFC4, RHOT2, RTN4RL1, SC5D, SERINC1, SGPL1, SKAP1, SLC12A9, SLC25A30, SLC71A2, SLC7A4, SLC8A1, SLU7, SMG1, SMG9, SNIP1, SOCS2, SOX1, SPAG8, SREK1, SRSF11, STX1A, SUPT5H, SV2B, TACR1, TAFA5, TARDBP, TGFB2, THSD7A, TMEM108, TMEM116, TMEM259, TMEM98, TNR, TRAPPC13, TRIM9, TRMU, TSEN2, TSHZ2, TWF1, UBAP1, UXS1, VOPP1, VPS26C, WAC, WDR6, WIF1, YTHDC1, YWHAZ, ZDHHC13, ZNF12, ZNF234, ZNF333, ZNF471, ZNF577, ZNF608, ZNF708, ZNF83
Column: 12886_2020_1392_MOESM3_ESM.xlsx-Sheet1-Unnamed_2
Caption: of this study is presented in Fig. 1. All genes are shown in Table **S3**  Additional file 3: Table S3. Identification of aberrantly methylated-differentially expressed genes (DEGs) in age-related macular degeneration (AMD). To further explore the aberrantly methylated DEGs, hypo-methylated, high-expression genes (Hypo-HGs) were obtained by overlapping hypomethylated and up-regulated genes; hyper-methylated, low-expression genes (Hyper-LGs) were obtained by overlapping hypermethylated and down-regulated genes. We identified 24 Hypo-HGs and 153 Hyper-LGs, and all genes are shown in Table S3

Genes (93): ABI1, AKR1C3, ANGPTL2, ANKRD36B, ARFGEF2, ARHGEF19, ASB5, BAALC, C2CD5, CALCOCO2, CBS, CCDC34, CFAP70, CFAP91, CHRAC1, CLMN, CNN2, CRYAA, CRYZL1, CYP51A1, DIS3, DNAJC10, DOCK4, DPH7, DST, ECE2, FAM174B, FCGBP, FGF9, FKBP5, FOXP4, GATB, GCC2, GFAP, GPC4, GPR4, GRAP2, GSAP, GSS, GTF2IRD2, HAPLN2, HPN, ICAM4, IQGAP2, ITGA8, JAM3, KALRN, KIF7, KLRB1, LRP5, LUM, MAOA, MET, MIMS2, MLC1, MTHFD2, MTM1, NDRG1, NEMP1, NHLRC3, NTRK1, NUP58, OTULINL, OVOL1, OXSR1, PAM, PGM2, PIP4P2, PNISR, POTEE, PPP1R13B, PTBP2, RHOXF2, SLC2A10, SLC37A3, SNAP47, SOX2, SYT5, TMEM35A, TNFSF18, TPM3, TREM2, TRIB3, TUBB2B, TYMS, UBL4A, VIPR1, WDR97, WIF1, WIPF1, XBP1, YTHDC1, ZNG1B
Column: 12886_2020_1392_MOESM1_ESM.xlsx-Sheet1-Unnamed_2
Caption: hypomethylated genes. The top 100 most significant DEGs of GSE29801 are shown in Table **S1**  Additional file 1: Table S1. The top 100 most significantly differentially expressed genes (DEGs) of GSE29801. To identify DEGs, we used the expression profile from GSE29801 (containing RPE-choroid and retina tissue samples from 41 patients with AMD and 42 normal samples). After data preprocessing and quality assessment using R software, we identified 827 high-expression genes and 592 low-expression genes. The top 100 most significantly DEGs of GSE29801 are shown in Table S1

Paper: PMC7092446
